Source: Rummagene, which extracts columns of genes from supplementary tables. Genes are given as human symbols even where the study used another organism, and not in the table's order.

Genes (22): ABCB1, ABCG2, ACE, ACHE, AGTR2, AHR, ALOX5, AOC3, APP, AR, BRD4, CCNA2, CCND1, CCR1, CDK1, CHRM1, CNR2, CREBBP, CTSB, CTSL, CXCL8, CXCR2
Column: cimb-47-00695.nxml-Table_2-Target

Genes (22): CYP19A1, CYP1A1, CYP2C9, DYRK1A, EGFR, EPAS1, EZH2, F2, F2R, FABP4, FGFR1, FLT1, G6PD, HDAC6, HMGCR, HSD11B1, HSD11B2, HSPA1A, ICAM1, ITGAL, ITGAV, ITGB1
Column: cimb-47-00695.nxml-Table_2-Target_1

Genes (22): ITGB2, JAK1, JAK2, KDR, KMO, MAPK14, MAPKAPK2, MDM2, MIF, MMP2, MPO, MTNR1A, MTNR1B, NFE2L2, NLRP3, NOS2, NR3C1, NR3C2, PABPC1, PARP1, PGR, PIK3CB
Column: cimb-47-00695.nxml-Table_2-Target_2

Genes (21): PIK3CD, PPARA, PPARD, PPP1CA, PSMB5, PTGDR2, PTGES, PTGS2, PTPN1, PTPN11, PTPN2, RELA, RHOA, SRC, STAT3, TACR1, TNF, TRPV1, TYK2, VDR, VEGFA
Column: cimb-47-00695.nxml-Table_2-Target_3

Genes (15): AR, BRD4, CCND1, CDK1, CREBBP, EGFR, EZH2, HDAC6, MDM2, MMP2, PARP1, RELA, SRC, STAT3, TNF
Column: cimb-47-00695.nxml-Table_4-Gene_Name

Genes (15): CCND1, CXCL8, EGFR, JAK1, JAK2, MAPK14, PIK3CB, PIK3CD, PTGS2, RELA, RHOA, SRC, STAT3, TNF, VEGFA
Column: cimb-47-00695.nxml-Table_5-Gene_Name

Genes (6): CCND1, EGFR, RELA, SRC, STAT3, TNF
Column: cimb-47-00695.nxml-Table_6-Gene_Name

Paper: PMC12468655
